Paper: PMC2723663
Source: Rummagene, which extracts columns of genes from supplementary tables. Genes are given as human symbols even where the study used another organism, and not in the table's order.

Column: 125_2009_Article_1432.nxml--Surface_molecule
Caption: Effect of secretions on cell surface receptors of monocytes The results (Table **3**)  Effect of maggot secretions on expression of surface molecules on monocytes0CD14CD282CD284CD16CD32CD64CD35CD11bCD54
Genes (6): CD14, CR1, FCGR1A, ICAM1, TLR2, TLR4
